Source: Rummagene, which extracts columns of genes from supplementary tables. Genes are given as human symbols even where the study used another organism, and not in the table's order.

Genes (12): IL7R NCAM1 FOXP3 CD8A CD14 CD27 CD19 CD69 CD28 CD83 IL3RA CD4
Column: KCBT_A_2585562_SM2990.docx-0-Markers

Paper: PMC12667634
